Paper: PMC6983275
Gene lists read by software from the paper's tables and supplementary files (Rummagene). Names were converted to human gene symbols, whatever the organism studied; row order is not kept.

Column: IJMS-45-50.nxml--Gene
Caption: 6 and the specificity of each primer pair was evaluated by NCBI primer blast (**table 1**)  Primer pairs sequences of genes used in the qRT-PCRaNRAS1NFKB1IGF1RCCND1ACTB
Genes (5): NFKB1, NRAS, IGF1R, CCND1, ACTB
